Paper: PMC4227287
Source: Rummagene, which extracts columns of genes from supplementary tables. Genes are given as human symbols even where the study used another organism, and not in the table's order.

Column: Table3.XLSX-ion_channels-Gene
Caption: channel activity and ion binding (false discovery rate corrected p-value range 6.55e-4–2.8e-7; Supplementary Table **3**)  Click here for additional data file
Genes (43): TRPV2, CACNA1B, KCNC2, KCNG3, CHRNA6, TRPC3, TRPV1, P2RX3, CACNA2D1, FXYD2, KCNK12, P2RX2, ANO3, KCNIP4, CACNA1I, GRIK1, KCNK13, KCNN1, SCN11A, KCND3, KCNIP2, KCNG2, KCNH6, TRPA1, KCNA4, SCN10A, HCN3, GABRA2, SCN3B, KCNJ12, SCN9A, SHKBP1, TRPC6, CACNA2D2, SCN2B, CACNA1C, KCNT1, KCNMB1, KCTD8, KCNK18, CACNB3, KCNAB1, KCTD16
